Paper: PMC13164572
Source: Rummagene, which extracts columns of genes from supplementary tables. Genes are given as human symbols even where the study used another organism, and not in the table's order.

Column: iovs-67-5-4_s035.xlsx-STAT3-Input_Data_for_Enrichment
Genes (16): COPS5, EGFR, FN1, IL6, JUN, MAPK1, MAPK14, NFKB1, PTK2, SIRT1, SMAD3, SOCS3, STAT3, TP53, VEGFA, VHL
